Paper: PMC11371532
Source: Rummagene, which extracts columns of genes from supplementary tables. Genes are given as human symbols even where the study used another organism, and not in the table's order.

Column: nihms-1991955.nxml-Table_2-Number
Genes (5): F5, F3, F7, ATP5PF, F2
